Source: Rummagene, which extracts columns of genes from supplementary tables. Genes are given as human symbols even where the study used another organism, and not in the table's order.

Genes (913): AARS1, ABRACL, ACAA2, ACAD9, ACAT1, ACAT2, ACKR3, ACTB, ACTG1, ACTG2, ACTR1A, ACTR3, ACVR2B, ADAMTS9, ADCYAP1, ADGRL2, ADI1, ADNP, ADSL, AFAP1, AGO1, AGPAT3, AGRN, AJAP1, AKAP12, AKAP6, AKAP9, AKIRIN2, AKR1D1, ALCAM, ALDOC, ALG12, ALYREF, ANK2, ANK3, ANKRD11, ANP32B, ANP32E, AP1S2, AP1S3, AP3M1, APBA2, APLP2, APMAP, APOA1, APP, ARF1, ARHGDIB, ARID3A, ARL1, ARL3, ARL4A, ARL4C, ARL6IP5, ARL8A, ARPC1A, ARPC2, ARPC3, ARPC4, ARPP19, ASCL1, ASNS, ASPM, ATF4, ATIC, ATP1B1, ATP2A2, ATP5MC1, ATP5MJ, ATP5PB, ATP6AP2, ATP6V0C, ATP6V0E2, ATP6V1A, ATP6V1E1, AURKA, AZIN1, B2M, B3GAT2, B3GNT2, BAMBI, BASP1, BBX, BCL2L10, BHLHE23, BICD1, BIRC5, BMP2, BPIFB2, BPIFB3, BRCA1, BRD2, BRD7, BRINP1, BSG, BTBD8, BTF3L4, BTG1, BTG2, BUB1, BUB1B, BUB3, BZW1, BZW2, C15orf61, C1QBP, C1QTNF4, CA2, CA9, CAB39, CACNA2D1, CALB2, CALM1, CALM2, CAND1, CAPN10, CAPZA1, CASP3, CASTOR2, CAVIN4, CBLN1, CBX3, CCDC25, CCDC86, CCN1, CCN2, CCNB2, CCND1, CCND2, CCNG2, CCT2, CCT7, CD164, CD24, CD63, CDC20, CDC25B, CDC40, CDC42, CDC42BPB, CDC42SE2, CDCA3, CDH2, CDK1, CDK6, CDKN1B, CDV3, CENPE, CENPF, CENPW, CFL2, CHAC1, CHCHD2, CHD7, CHGA, CHMP5, CHRD, CIRBP, CKAP2, CKS1B, CLDN1, CLMP, CLNS1A, CLSTN1, CLTB, CLTC, CLVS2, CMTM8, CNMD, CNR1, CNTN2, COLEC12, COPS8, CORO1C, COTL1, COX4I2, COX5B, COX6C, COX7C, COXFA4, CPE, CPNE4, CRACD, CREB3L2, CRYBB2, CSDE1, CSE1L, CSNK1E, CTBP1, CTNNB1, CTSV, CXCR4, CYP51A1, DAAM1, DARS1, DAZAP1, DBI, DBX1, DCLK1, DCX, DDX19B, DDX3X, DDX46, DDX5, DEK, DENND2A, DHX15, DHX36, DISP1, DKC1, DKK3, DLGAP4, DLGAP5, DLL1, DMD, DNAAF9, DNAJA1, DNAJA2, DNAJC1, DNAJC2, DNAJC5, DNAJC6, DNAJC8, DNAJC9, DPYSL2, DPYSL3, DPYSL4, DRAXIN, DST, DUSP1, DUT, DYNC1H1, DYNC1I1, DYNLL2, DYNLRB1, DYNLT1, EBF2, EBF3, EEF1A2, EEF1B2, EEF1D, EEF2, EHBP1, EHMT1, EIF1, EIF2S1, EIF2S2, EIF3A, EIF3B, EIF3D, EIF3G, EIF3H, EIF3K, EIF4A2, EIF4E, EIF4G2, EIF5A2, ELAVL1, ELAVL2, ELAVL4, ELMO1, ELOVL5, EMB, ENO1, ENY2, EPB41, EPCAM, EPHB1, ERLIN2, EXOC1, EXOC5, EXOSC2, FABP5, FABP6, FABP7, FAM171B, FAM177A1, FAM89A, FASN, FBXW7, FDPS, FEN1, FEZ1, FGF13, FGFR3, FKBP14, FKBP1A, FKBP3, FKBP4, FNBP1L, FOS, FOXA1, FOXA2, FRZB, FST, FTH1, FXR1, G3BP1, GABARAPL2, GABPA, GADD45A, GADD45G, GAL, GALNT1, GAP43, GAPDH, GCHFR, GCSH, GDI2, GET1, GJA1, GLCCI1, GLDC, GLRX5, GNAQ, GNB1, GNG10, GNG2, GNG5, GNL3, GOLGA7, GPC4, GPI, GPM6A, GPM6B, GPX1, GPX4, GRIA2, GRP, GRSF1, GSC, GTPBP4, GXYLT2, H2AZ1, H2AZ2, H3-3B, HAUS6, HCRT, HDGF, HDGFL3, HELLS, HERC2, HES1, HES4, HES5, HESX1, HIGD1A, HK1, HMGB1, HMGB2, HMGB3, HMGCR, HMGCS1, HMGN4, HNRNPA2B1, HNRNPM, HNRNPU, HPF1, HSP90AA1, HSP90B1, HSPA5, HSPA8, HSPA9, HSPD1, HSPE1, HSPH1, IARS1, ID1, ID2, ID3, ID4, IDH1, IDH2, IFITM3, IFT20, IGF2BP3, IMPDH2, INCENP, INSIG1, IPO5, IPO7, ISL1, ISLR2, ITFG1, ITM2C, JAG2, JPT1, JPT2, JUN, KANK1, KCNIP4, KDELR2, KIDINS220, KIF11, KIF15, KIF1A, KIF21A, KIF21B, KIF2A, KIF2C, KIF4A, KIF5C, KIFAP3, KLF6, KLF7, KLHL9, KNSTRN, KPNA2, KPNA3, KPNB1, KRT19, KRT20, KTN1, LAMB1, LAMP5, LAMTOR2, LARP4, LARP7, LBH, LDHA, LDHB, LEPROTL1, LFNG, LIMD2, LIN28A, LLPH, LMAN1, LMAN2, LMNB2, LMO1, LRP11, LRRN1, LTF, LUC7L2, LUC7L3, LYAR, MACF1, MACROH2A1, MAD1L1, MAD2L1, MAFA, MAP1A, MAP1B, MAP2, MAP6, MAPDA, MAPK10, MAPK6, MAPRE2, MAPT, MARCKS, MARCKSL1, MCF2L2, MCTS1, MDH2, MDK, MED10, METAP2, METRNL, MFGE8, MGST1, MGST3, MID1IP1, MIF, MIMS2, MINDY3, MOB4, MRAS, MRPL43, MRPL51, MRPL57, MRPL9, MRPS12, MRTO4, MSMO1, MSN, MT-ATP6, MT-CO2, MT-CO3, MT-CYB, MT-ND1, MT-ND2, MT-ND3, MT-ND4, MT-ND5, MT-ND6, MTHFD2, MTPN, MTX2, MVK, MYH10, MYH9, MYL9, MYLK, MYT1, NANOS1, NAP1L1, NASP, NAV2, NCALD, NCAM1, NCAN, NCKAP5, NCS1, NDRG1, NDUFS4, NEFL, NEK6, NELL2, NEUROG1, NFASC, NHLH1, NIN, NIP7, NIPA1, NKAIN4, NKX2-4, NKX6-2, NME2, NOC4L, NOLC1, NOP56, NOP58, NOTCH1, NOVA1, NPM3, NPY, NR2E1, NR2F2, NR5A1, NREP, NRN1, NRXN1, NSA2, NSG1, NSG2, NTM, NUAK1, NUCKS1, NUCLEOLIN, NUDC, NUDT1, NUDT16L1, NUF2, NUP205, NUSAP1, OLFM1, OLFML3, OLIG2, ONECUT1, OTP, OTUB1, OTX2, OXT, P4HB, PABPC1, PAFAH1B1, PAFAH1B2, PAICS, PALM, PARD3B, PARP1, PCDHGA2, PCMT1, PCNA, PDAP1, PDCD4, PDIA5, PDPK1, PELI1, PENK, PFDN4, PFN2, PGAM1, PGM1, PHACTR3, PHB1, PHLDA2, PHYHIPL, PIM1, PIP4P2, PITX2, PKM, PKP4, PLCB4, PLK1, PLK3, PLOD1, PNN, PNRC1, PNRC2, PODXL, POLR2E, POP5, PPIA, PPIB, PPID, PPIG, PPP1CC, PPP2CA, PPP3R1, PRDX3, PRDX4, PRELID1, PRELID3A, PRKAR1A, PRPF19, PRPF8, PRTG, PSAP, PSIP1, PSMA1, PSMA3, PSMA4, PSMA7, PSMD2, PTBP1, PTN, PTP4A1, PTPRG, PTPRO, PTPRZ1, PTTG2, PXYLP1, QKI, RAB11A, RAB11B, RAB1A, RAB2A, RAB6A, RAC3, RACGAP1, RACK1, RAD21, RAD23A, RALBP1, RAMAC, RAN, RANBP1, RAP1B, RASD1, RAX, RBFOX2, RBM24, RBM38, RBP5, RDX, REEP1, REEP5, REXO1, RFC2, RFC4, RGS3, RHEB, RHOB, RHOU, RND3, RNF11, ROMO1, RPA3, RPL10A, RPL12, RPL13, RPL14, RPL15, RPL17, RPL19, RPL21, RPL22, RPL22L1, RPL23A, RPL26L1, RPL27, RPL29, RPL3, RPL30, RPL32, RPL34, RPL35, RPL35A, RPL36, RPL36AL, RPL37, RPL37A, RPL38, RPL4, RPL5, RPL6, RPL7, RPL7A, RPL8, RPL9, RPLP0, RPLP1, RPS10, RPS11, RPS13, RPS14, RPS15, RPS15A, RPS16, RPS17, RPS19, RPS2, RPS20, RPS21, RPS24, RPS25, RPS26, RPS27A, RPS27L, RPS28, RPS3A, RPS4X, RPS6, RPS7, RPS8, RPSA2, RRBP1, RRM1, RRS1, RSL1D1, RSRP1, RTN1, RTN4, S100A11, SALL4, SAMD12, SAP18, SAT1, SCAF11, SCAMP5, SCD5, SCG2, SCG3, SCG5, SCN3A, SCN3B, SCN9A, SCRN1, SDC3, SEC14L1, SEC61A1, SEC61B, SEC61G, SERBP1, SERINC1, SERPINE2, SERPINI1, SERTM1, SETBP1, SF3B1, SFRP2, SH3BGRL, SH3GLB1, SHH, SHISA2, SINHCAF, SIX3, SIX6, SKP1, SKP2, SLC16A1, SLC24A2, SLC25A5, SLC39A6, SLIT2, SMAD1, SMARCA5, SMC2, SMC3, SMOC1, SNAP25, SNAP29, SNAP91, SNRNP40, SNRPD1, SNRPE, SNRPG, SNRPN, SNU13, SOX1, SOX21, SPATS2, SPON1, SPTAN1, SPTBN1, SRGAP1, SRPK1, SRRM3, SRSF1, SRSF2, SRSF3, SRSF5, SRSF6, SRSF7, SSB, SST, ST13, ST18, STARD4, STMN1, STMN2, STMN3, STMP1, SUMO3, SVBP, SYNCRIP, SYNPR, SYT1, SYT11, SYT4, TACC3, TAGLN3, TARS1, TAX1BP1, TBCA, TCF12, TCP1, TDG, TFDP2, THBS1, THOC7, THRAP3, TIMM10, TIMM13, TIMM44, TIMM8A, TIMP3, TJP1, TKT, TM7SF2, TMED10, TMEFF2, TMEM132A, TMEM163, TMEM258, TMEM33, TMEM35A, TMEM9B, TMOD2, TMPO, TMSB15B, TMSB4X, TNFRSF19, TNNC1, TOMM20, TOP2A, TPI1, TPM1, TPM3, TPP1, TPT1, TPX2, TRA2A, TRIB2, TRIM71, TRPC4AP, TSN, TSPAN13, TTYH2, TUBA1A, TUBA1B, TUBA3E, TUBB2B, U2AF1, UACA, UBA52, UBB, UBC, UBE2C, UBE2E1, UBE2E3, UBE2G1, UBE2H, UBE2QL1, UBE2V2, UBL3, UHRF1, UPF3B, USP10, USP7, VAPB, VAV3, VCAN, VDAC1, VDAC2, VIM, VRK1, VTN, WDR3, WSB1, XBP1, XPO1, XPO5, XRN2, YBX1, YEATS4, YME1L1, YWHAE, YWHAG, YWHAH, YWHAQ, YWHAZ, ZC3H12C, ZC3H15, ZCCHC13, ZEB1, ZFAND5, ZFAND6, ZFHX3, ZFHX4, ZNF423
Column: NIHMS1772774-supplement-7.xlsx-TabelS6-All_stages-gene
Caption: and pseudotime analysis. From HH8 onwards, we observed two major progenitor populations (Figure 5A; **Table S6**)

Genes (1414): ABRACL, ACAA2, ACAD9, ACAT2, ACKR3, ACO1, ACTB, ACTG1, ACTG2, ACTR1A, ACTR3, ACTR6, ACVR2A, ACVR2B, ADAM9, ADAMTS9, ADCYAP1, ADGRL2, ADH5, ADNP, AFAP1, AFDN, AGPAT3, AGRN, AHSA1, AIMP1, AK1, AKAP12, AKAP6, AKAP9, AKIRIN2, ALCAM, ALDH1A3, ALDOC, ALLC, ALYREF, AMIGO2, AMOT, ANK2, ANK3, ANKRD11, ANP32B, ANP32E, ANXA6, AP1S2, AP5M1, APBA2, APC, APLP2, APMAP, APP, ARB2A, ARF1, ARF4, ARF6, ARFGEF1, ARHGAP11A, ARHGAP18, ARHGAP21, ARHGDIB, ARHGEF9, ARID3A, ARID4B, ARIH1, ARL3, ARL4C, ARL8A, ARPC1A, ARPC2, ARPC3, ARPC5, ARPP19, ARPP21, ARX, ASCL1, ASF1A, ASNS, ASPM, ASXL3, ATAD3A, ATAD5, ATF4, ATF7IP, ATP1A1, ATP1B1, ATP2A2, ATP2B4, ATP5F1B, ATP5MC1, ATP5MC2, ATP5MC3, ATP5MF, ATP5MK, ATP5PF, ATP6AP2, ATP6V0A1, ATP6V0C, ATP6V0E2, ATP6V1A, ATP6V1D, ATP6V1E1, ATP6V1G1, ATRX, AURKA, AURKAIP1, B3GAT2, B3GNT2, BAMBI, BARX2, BASP1, BAZ1B, BAZ2B, BCL2, BCL2L1, BCL2L10, BEND5, BHLHE22, BHLHE23, BICD1, BID, BIRC5, BLTP2, BNIP3L, BPIFB2, BPNT2, BRCA1, BRD1, BRD10, BRD2, BRD3, BRD7, BRI3, BRINP1, BRIX1, BRSK2, BTBD10, BTBD17, BTBD8, BTF3, BTF3L4, BTG1, BTG2, BUB1, BUB1B, BUB3, C11orf58, C15orf61, C1D, C1QBP, C1QTNF4, CA9, CAB39, CAB39L, CABP1, CACNA2D1, CADM2, CALB2, CALD1, CALM1, CALM2, CALML4, CAMK2N1, CAMSAP1, CAMSAP2, CANX, CAPN10, CASK, CASP3, CAVIN4, CBLN1, CBX3, CCDC12, CCDC50, CCDC80, CCDC86, CCDC88A, CCDC88C, CCDC92, CCN1, CCN2, CCNB2, CCND1, CCND2, CCNF, CCNG2, CCNI, CCSER2, CCT2, CCT5, CCT7, CCT8, CD151, CD164, CD24, CD47, CDC20, CDC25B, CDC34, CDC42, CDC42BPB, CDC42SE2, CDCA3, CDH11, CDH2, CDK1, CDK11A, CDK17, CDK6, CDKAL1, CDKN1B, CDV3, CENPE, CENPF, CENPH, CENPS, CENPW, CEP170, CERCAM, CFL2, CHAC1, CHAF1A, CHCHD10, CHCHD3, CHCHD4, CHD2, CHD5, CHD7, CHGA, CHGB, CHL1, CHMP4B, CHMP5, CHRD, CHRDL1, CHST8, CISD1, CITED4, CKAP2, CKAP4, CKAP5, CLASP1, CLMP, CLNS1A, CLSTN1, CLTB, CLVS2, CMIP, CMTM8, CNMD, CNP, CNPY3, CNR1, CNTN2, COL4A1, COL5A1, COLEC12, COMMD3, COMMD8, COPS5, COPS9, COQ9, CORO1C, COTL1, COX5A, COX7B, COX7C, CPE, CPNE2, CPNE4, CRACD, CREB3L2, CREBBP, CRELD2, CRYBB2, CSDC2, CSE1L, CSNK1E, CSNK1G1, CTBP2, CTNNB1, CTSV, CWC27, CXCR4, CXXC5, CYCS, CYP51A1, DAAM1, DACH1, DBN1, DBNDD1, DBX1, DBX2, DCBLD2, DCLK1, DCLK3, DCX, DCXR, DDR1, DDX19B, DDX24, DDX27, DDX46, DDX5, DEK, DERL1, DGCR6, DGUOK, DHCR24, DICER1, DIP2C, DISP1, DIXDC1, DKC1, DKK3, DLGAP4, DLGAP5, DLL1, DLX1, DLX2, DLX5, DMD, DNAAF9, DNAJA1, DNAJC2, DNAJC5, DNAJC6, DNAJC9, DNASE2B, DOCK7, DPYSL2, DPYSL3, DPYSL4, DRAXIN, DSN1, DST, DSTN, DUSP1, DUSP10, DUSP14, DUSP23, DUT, DYNC1H1, DYNC1I1, DYNLL2, DYNLRB1, DYNLT1, E2F1, EBF2, EBF3, EBNA1BP2, ECT2, EDF1, EEF1A1, EEF1A2, EEF1B2, EHBP1, EHD3, EI24, EIF1AY, EIF2D, EIF2S1, EIF2S2, EIF3B, EIF3D, EIF3F, EIF3J, EIF4A2, EIF4EBP1, EIF4G2, EIF4H, EIF5, EIF5A2, EIF5B, ELAVL2, ELAVL4, ELMO1, EMB, EMG1, EMX2, EN1, EN2, ENC1, ENO1, EPB41, EPB41L3, EPHA3, EPHA5, EPHA7, EPHB1, ERC1, ERH, ERLIN2, ERMN, ERP29, ETV5, EXOC1, EXOC5, EXOSC3, EZH2, FABP5, FABP6, FABP7, FAM107B, FAM133B, FAM169A, FAM171B, FAM174A, FAM177A1, FAM181A, FAM89A, FASN, FAT3, FBLN1, FBXO45, FBXW7, FDPS, FEN1, FEZ1, FGF13, FGF18, FGF8, FGFR3, FH, FHL2, FKBP14, FKBP1A, FKBP3, FKBP4, FMR1, FNBP1L, FNDC3A, FOS, FOXA1, FOXA2, FSCN1, FST, FSTL1, FUBP3, FXR1, FXYD6, FZD3, FZD4, G2E3, G3BP1, GABARAPL2, GABRG2, GAD1, GAD2, GADD45A, GADD45B, GADD45G, GAL, GALNT6, GALNT9, GAP43, GAPDH, GCC2, GCLM, GCNT1, GDI2, GFRA1, GINS1, GJA1, GLCCI1, GLDC, GLG1, GLRX3, GLRX5, GLS, GMNN, GNAI2, GNB1, GNG13, GNG2, GNG5, GNL2, GNL3, GOLGA7, GPC1, GPC4, GPM6A, GPM6B, GPR85, GPX4, GRB10, GRIA2, GRK5, GRSF1, GSK3B, GSN, GSX1, GTSE1, GXYLT2, H2AZ1, H2AZ2, H3-3B, HAUS6, HBZ, HCRT, HDGF, HDGFL3, HELLS, HERC2, HES1, HES4, HES5, HIC2, HINT3, HIPK2, HJURP, HK1, HMGB1, HMGB2, HMGB3, HMGCR, HMGN1, HMGN4, HMMR, HMOX2, HNRNPA1, HNRNPA3, HNRNPDL, HNRNPH2, HNRNPH3, HNRNPM, HNRNPU, HOOK3, HPF1, HS6ST1, HS6ST2, HSP90AA1, HSP90AB1, HSP90B1, HSPA5, HSPA8, HSPA9, HSPD1, HSPE1, HTRA1, HYPK, ID1, ID2, ID3, ID4, IER3IP1, IFT54, IGF1R, IGF2BP3, IGFBP2, IGFBP7, IGSF21, IL17RD, IMP4, IMPDH2, INCENP, INSIG1, IP6K2, IPO5, IPO7, IREB2, ISL1, ISLR2, ITFG1, ITM2C, ITSN1, JAG1, JAG2, JAKMIP2, JAM3, JMJD1C, JPT1, JUN, JUP, KANK1, KATNBL1, KAZN, KCNIP4, KCNJ2, KIDINS220, KIF11, KIF15, KIF18A, KIF1A, KIF1B, KIF21A, KIF21B, KIF23, KIF2A, KIF2C, KIF3A, KIF4A, KIF5A, KIF5B, KIF5C, KIFAP3, KLF6, KLF7, KLHL36, KLHL9, KMT2C, KMT2E, KMT5B, KNSTRN, KPNA2, KPNA3, KPNB1, LAMA4, LAMB1, LAP3, LAPTM4B, LBH, LDHA, LDHB, LEPROT, LEPROTL1, LFNG, LHFPL6, LIMA1, LIMD2, LIN28B, LIN7C, LLPH, LMAN1, LMNB2, LMO1, LMO3, LMX1B, LPL, LRCH2, LRP11, LRRN1, LSAMP, LSM5, LSM6, LSM8, LUC7L3, LYAR, MACF1, MACO1, MACROH2A1, MAD2L1, MAFB, MAFK, MAGOHB, MAIP1, MAP1A, MAP1B, MAP1LC3B, MAP1S, MAP2, MAP2K5, MAP3K7, MAP4K4, MAP6, MAP7D2, MAPDA, MAPK10, MAPK6, MAPK8, MAPRE1, MAPRE2, MAPT, MARCKS, MARCKSL1, MARK1, MATR3, MBIP, MBNL3, MCF2L2, MCM2, MCM5, MCM6, MCRS1, MDH1, MDH2, MDK, MED10, MED21, MELK, METAP1D, METRNL, METTL9, MEX3A, MGAT5, MICOS13, MID1, MID1IP1, MIMS2, MINDY3, MIS18BP1, MOB4, MPHOSPH10, MRAS, MRE11, MRPL12, MRPL17, MRPL35, MRPL40, MRPL57, MRPL9, MRPS11, MRPS12, MRPS23, MRPS26, MRPS27, MRTO4, MSMO1, MSN, MT-ATP6, MT-CO1, MT-CYB, MT-ND1, MT-ND2, MT-ND3, MT-ND4, MT-ND5, MT-ND6, MTFR2, MTX2, MXI1, MXRA7, MYCBP2, MYH10, MYH9, MYL12A, MYLK, MYO1B, MYT1, MYT1L, NANOS1, NAP1L1, NASP, NAV2, NBEA, NCAM1, NCAN, NCAPG, NCKAP5, NCOA4, NCOA7, NCOR2, NCS1, NDC80, NDE1, NDFIP1, NDNF, NDUFA1, NDUFA12, NDUFA13, NDUFA2, NDUFA8, NDUFAB1, NDUFB1, NDUFB6, NDUFC2, NDUFS4, NEBL, NEFL, NEK2, NEK6, NELL2, NEO1, NETO2, NEUROG1, NFASC, NFE2L1, NHERF1, NHLH1, NHP2, NIFK, NIN, NIP7, NKAIN4, NKX2-1, NKX2-2, NKX2-4, NKX6-2, NLN, NMRK2, NOC4L, NOLC1, NOP14, NOP56, NOP58, NOTCH1, NOVA1, NPM3, NPR3, NPTN, NPY, NR2E1, NR2F2, NR5A1, NR6A1, NREP, NRN1, NRN1L, NRXN1, NSA2, NSG1, NSG2, NTM, NTNG1, NUAK1, NUCB2, NUCKS1, NUCLEOLIN, NUDC, NUDT1, NUDT14, NUDT16L1, NUF2, NUP37, NUSAP1, OAT, OAZ2, OGA, OLFM1, OLFML3, OLIG2, ONECUT1, ORC2, ORC6, OSBPL5, OSBPL6, OSBPL8, OSTC, OTP, OTUB1, OTX1, OTX2, OXR1, P4HB, PAFAH1B1, PAICS, PAK3, PALM, PARD3B, PARP1, PAX6, PBK, PCBP4, PCDHGA2, PCM1, PCMT1, PCNA, PCNT, PCSK2, PCSK5, PDAP1, PDCD5, PDE10A, PDE6G, PDIA3, PDIA4, PDIA6, PDPK1, PDXP, PELI1, PENK, PEPD, PFDN4, PFKP, PFN2, PGAM1, PGLS, PGRMC1, PHACTR3, PHAX, PHB1, PHF14, PHF20, PHF21A, PHF3, PHF5A, PHLDA2, PHLDB2, PHPT1, PHYHIPL, PIGBOS1, PIM1, PINX1, PITX2, PKM, PLCB4, PLCG1, PLK1, PLK3, PLXNC1, PMP22, PNN, PNRC1, PNRC2, PODXL, POLA1, POLE3, POLR2E, POLR2L, POMC, POMP, POP5, POSTN, POU3F4, PPA1, PPDPF, PPFIBP1, PPIA, PPIB, PPIG, PPIL1, PPM1E, PPM1G, PPP1R9B, PPP3R1, PPP6R3, PRDM8, PRDX1, PRDX3, PRDX4, PRELID1, PRELID3A, PRKAR1A, PROX1, PRPF8, PRRC2B, PRRC2C, PRTG, PSIP1, PSMA4, PSMA6, PSMA7, PSMB4, PSMC3IP, PSMD4, PSMD7, PTBP1, PTN, PTP4A1, PTPRG, PTPRN2, PTPRO, PTPRZ1, PTTG2, PUM3, PWWP2A, PXDN, PXYLP1, QKI, R3HDM4, RAB11B, RAB18, RAB1A, RAB26, RAB2A, RAB30, RAB33A, RAB3C, RAB6A, RAB7A, RABEP1, RABGAP1, RAC3, RACGAP1, RAD21, RAI14, RALB, RALGPS2, RAN, RANBP1, RANGAP1, RAP1GDS1, RAPGEF1, RASA3, RASD1, RASGEF1A, RASL11B, RASSF2, RAX, RBBP4, RBFOX2, RBM24, RBM38, RBM5, RCN2, REEP1, REEP5, RERE, RFC1, RFC2, RFC4, RFX4, RFXAP, RGS3, RHOA, RHOB, RHOU, RIMS2, RND3, RNF11, RNF146, RNF220, ROBO1, RPA3, RPA4, RPIA, RPL10A, RPL11, RPL12, RPL13, RPL14, RPL15, RPL17, RPL19, RPL21, RPL22, RPL22L1, RPL23, RPL23A, RPL24, RPL26L1, RPL27, RPL27A, RPL29, RPL3, RPL30, RPL32, RPL34, RPL35, RPL35A, RPL36, RPL36AL, RPL37A, RPL38, RPL39, RPL4, RPL5, RPL6, RPL7, RPL7A, RPL7L1, RPL8, RPL9, RPLP1, RPLP2, RPS11, RPS12, RPS13, RPS14, RPS15, RPS15A, RPS16, RPS17, RPS19, RPS2, RPS20, RPS21, RPS25, RPS26, RPS27A, RPS4X, RPS7, RPS8, RPSA2, RRM1, RRP1B, RRS1, RSF1, RSL1D1, RSPO1, RSPO2, RSRP1, RTN1, RTN4, RUFY3, RUSC2, RUVBL1, RUVBL2, S1PR1, SACS, SAMD12, SAT1, SCAMP5, SCD, SCD5, SCG2, SCG3, SCG5, SCN3A, SCN3B, SCN9A, SCRN1, SDC3, SDCBP, SDE2, SDK1, SEC14L1, SEC61G, SEC62, SEM1, SEMA3F, SERBP1, SERINC1, SERP1, SERPINI1, SESTD1, SET, SETBP1, SETX, SF3B5, SFPQ, SFRP1, SFRP2, SGO1, SH3BGRL3, SH3BP5, SH3GLB1, SH3KBP1, SHH, SHISA2, SHISA3, SIAH3, SIK1, SIKE1, SIM1, SIM2, SINHCAF, SIVA1, SIX3, SIX6, SKI, SKP1, SKP2, SLBP, SLC16A1, SLC16A3, SLC1A3, SLC24A2, SLC25A12, SLC25A14, SLC25A3, SLC25A5, SLC32A1, SLC39A6, SLC4A7, SLIRP, SLIT2, SLIT3, SMAD1, SMARCA4, SMARCA5, SMC2, SMC3, SMC4, SMC5, SMOC1, SMS, SNAP25, SNAP29, SNAP91, SNRNP40, SNRPB2, SNRPD1, SNRPD3, SNRPE, SNRPF, SNRPG, SNRPN, SNU13, SNX30, SOCS4, SORBS2, SOX1, SOX21, SOX5, SOX8, SOX9, SP3, SP5, SP8, SP9, SPAG9, SPARC, SPAST, SPATS2, SPC25, SPCS3, SPON1, SPRYD7, SPSB4, SPTAN1, SPTBN1, SQLE, SREBF2, SRGAP1, SRP14, SRPK2, SRRM1, SRRM3, SRSF1, SRSF11, SRSF2, SRSF3, SRSF5, SRSF7, SSB, SSBP1, SSR1, SSR3, SSRP1, SST, SSX2IP, ST13, ST18, ST3GAL4, STK32C, STK38L, STMN1, STMN2, STMN3, STMP1, STOM, STX12, SUB1, SUCLA2, SULT4A1, SUMO1, SUMO2, SUMO3, SURF6, SYNE1, SYNE2, SYNM, SYNPR, SYT1, SYT11, SYT4, TACC3, TAGLN3, TAX1BP1, TBCA, TCF12, TCF7L2, TCIM, TCP1, TCTN3, TDG, TEAD1, TEKT1, TERF1, TFDP1, TFDP2, TGFB2, THBS1, TIMM10, TIMM13, TIMM17A, TIMM44, TIMM8A, TIMM9, TIMP3, TIPE1, TJP1, TJP2, TK1, TKT, TLN2, TM7SF2, TMED1, TMED10, TMED7, TMEFF2, TMEM131, TMEM132A, TMEM163, TMEM263, TMEM35A, TMEM59, TMEM63B, TMEM63C, TMOD2, TMPO, TMSB15B, TMSB4X, TNFRSF19, TOM1L2, TOMM20, TOMM6, TOP2A, TOP2B, TOX, TOX2, TP53I11, TPI1, TPK1, TPM1, TPM3, TPM4, TPR, TPRG1L, TPX2, TRAIP, TRIB2, TRIM2, TRIM35, TRIM59, TRIM71, TRIO, TRIP12, TSC22D3, TSN, TSPAN13, TSPAN3, TTC27, TTK, TTL, TTLL1, TTR, TTYH2, TTYH3, TUBA1A, TUBA1B, TUBA3E, TUBB, TUBB2B, TUBB4B, TUBB6, TUT4, TWF1, TWNK, TXLNA, TXN, TXNDC17, TXNDC5, U2AF1, UBA2, UBA52, UBAC1, UBB, UBC, UBE2C, UBE2D1, UBE2E1, UBE2E2, UBE2H, UBE2QL1, UBE2T, UBE2V2, UBL3, UBN1, UBR7, UBTF, UCHL5, UGDH, UHRF1, UNG, UQCR10, UQCR11, UQCRFS1, UQCRH, USP10, UTP11, UTP15, UTRN, VAPB, VAX1, VCAN, VCP, VDAC1, VIM, VIP, VPS26B, VRK1, VSTM2L, VTN, WASF3, WBP1, WDR3, WDR76, WDR77, WEE1, WLS, WNT4, WNT5A, WSB1, XPA, XPO1, YAF2, YBX1, YBX3, YPEL1, YPEL2, YPEL5, YTHDC1, YWHAB, YWHAG, YWHAH, YWHAQ, ZC3H12C, ZC3H13, ZCCHC13, ZCCHC7, ZDHHC17, ZFAND2A, ZFAND3, ZFAND5, ZFAND6, ZFHX3, ZFHX4, ZIC1, ZNF423, ZNF593, ZNF608, ZNF652, ZNF706
Column: NIHMS1772774-supplement-5.xlsx-TableS4-HH18-gene
Caption: numerous additional molecular markers are detected in discrete HH18/19 and HH20/21 clusters (Figure S7; **Tables S4**)

Paper: PMC8918062 (part 2 of 3)
